Paper: PMC7213724
Source: Rummagene, which extracts columns of genes from supplementary tables. Genes are given as human symbols even where the study used another organism, and not in the table's order.

Column: pone.0232719.s002.xlsx-D1-Unnamed_8
Caption: and 379 were down-regulated. A complete list of DEGs is provided in D1 in **S1 Dataset**  Excel file with S1–S6 Data.(XLSX)  Click here for additional data file
Genes (470): ABCD2 ABHD18 ABTB2 ABTB3 ACE2 ACVR1C ADAMTS18 ADAMTSL2 ADCYAP1R1 ADH1A ADH1B ADH1C ADRA1A ADRA1B AFF2 AKAP3 ANGPT2 ANGPTL2 ANKRD23 ANKRD33B ANKRD63 ANLN ANXA8 ANXA8L1 APLN AQP4 ARHGAP11A ARHGEF4 ART5 ASB12 ASB18 ASF1B ASIC4 ASPM ASPN ASTN2 ATP1B4 ATP8A2 ATP8B4 AURKB BAG6 BANK1 BCHE BGN BLM BMAL2 BMP5 BNC2 BUB1 BUB1B C1QTNF9 C1QTNF9B C1orf105 C3 C6orf47 C7 CA14 CA3 CACNA1D CACNA1G CACNA2D2 CALB2 CAPN14 CAPN8 CAPN9 CCDC141 CCDC163 CCL3 CCL4 CCNB2 CD38 CD69 CDC20 CDC45 CDCA8 CDH10 CDK1 CDKL2 CDON CDT1 CEL CENPA CENPU CES1 CFAP61 CFC1 CFD CHAD CHADL CHI3L2 CHRDL1 CHRNE CIDEA CISH CKMT1A CKS2 CLDN1 CLSPN CLSTN2 CNR1 CNTFR CNTN1 COL12A1 COL1A1 COL21A1 COL3A1 COLQ CPA3 CPLX3 CPXM1 CRLF1 CRTAC1 CSNK2B CSRP3 CTNND2 CXCL8 CXCR6 CYP4B1 CYP4Z1 DAB1 DDAH1 DEFB132 DGAT2 DGKI DHRS9 DIAPH3 DIPK1C DLGAP2 DLGAP5 DLL1 DMKN DNAAF3 DNAJA4 DNAJC5G DNER DPYSL4 DTL E2F1 E2F7 ELAVL4 ELFN2 ENO2 EPGN EPHA6 EPHB2 ERC2 ESM1 ESRRB ETNPPL ETV4 ETV5 EXO1 EXT1 EZH2 FAM180A FAM9A FAP FGF10 FGF18 FGF7 FGFBP2 FGFR2 FGFR4 FJX1 FLRT3 FOS FOXS1 FRRS1L FST FYB2 GALNT5 GAP43 GASK1A GCHFR GHRH GIPC3 GJC1 GJD2 GLB1L2 GPANK1 GPC3 GPC5 GPD1 GPR183 GPR3 GPR88 GRB14 GRB7 GRIP2 GRXCR2 GYG2 GZMK H1-5 H2AC11 H2AC14 H2AC16 H2AC17 H2BC17 H2BC9 H3C14 H3C15 H3C2 H3C3 H3C7 H3C8 HAMP HAS1 HCAR2 HCN4 HCRTR1 HGD HHIP HLA-C HLA-DQA1 HLA-DQA2 HLA-DQB1 HLA-DRB3 HMCN2 HMMR HPCAL4 HPGD HS6ST2 HSD17B6 HSPA2 IFITM10 IGFBP2 IGSF10 IGSF9 IL2RA IL3RA ILDR2 INHA INHBB IQGAP3 ITGA2B KCNA4 KCNB1 KCNH7 KCNJ5 KCNK17 KCNK5 KCNN2 KCNQ3 KCNQ4 KCNQ5 KCTD16 KDELR3 KDF1 KHDRBS2 KIF14 KIF20A KIF4A KIFC1 KNL1 KY LBH LCNL1 LDHC LGI3 LGR6 LIF LMAN1L LOXHD1 LRFN5 LRP1B LRRN3 LSAMP LTBP2 LY6G5B LYPD6 LYVE1 MAFK MCCC2 MCTP2 ME2 MEDAG MEI4 MESP1 MGAT4C MGST1 MICB MKI67 MPP3 MRAP MRO MSTN MT1X MUSTN1 MXRA5 MYBPC1 MYBPHL MYH6 MYH7 MYLK MYLK2 NAALAD2 NAV2 NCAPG NCOR2 NEIL3 NES NETO1 NKAIN3 NPPA NPPB NRG1 NRK NTM NTN3 NUF2 NUP210L NUSAP1 NWD2 OTOGL P2RX1 PALM3 PAPLN PBK PCK1 PCP4L1 PDZK1 PEG10 PFKFB1 PHACTR1 PHLDA1 PIK3R6 PITPNM3 PKMYT1 PLAAT5 PLCB2 PLCE1 PLEKHA7 PNPLA3 PPL PPP1R1A PPP1R1B PPP4R4 PRRC2A PRUNE2 PTGER2 PTGER3 PTGES3L-AARSD1 PTPRF PTPRQ PTPRR PTTG1 PWWP3B PYCR1 PYGM QPCT RAB11FIP4 RAB39B RAD54B RAP1GAP RARRES1 RARRES2 RASAL1 RASGEF1A RASL11B RCAN1 REC114 RELN RGS4 RGS6 RGS7BP RGS9 RGS9BP RHBDL3 ROPN1 RORB RPL3L RRM2 RSPO1 RTL3 RYR3 S100B SACK1B SBK1 SCARA5 SCN1A SCN2A SCN3A SCUBE3 SELENBP1 SERPINA5 SERPINE1 SERPINI2 SFRP4 SFRP5 SGK2 SGPP2 SH3GL3 SLAMF6 SLC19A3 SLC22A3 SLC26A7 SLC29A4 SLC38A4 SLC6A6 SLC7A11 SLC7A4 SLITRK3 SMIM1 SMTNL2 SNX22 SORBS2 SORCS1 SORCS3 SOSTDC1 SPARC SPINK2 SPN SPTA1 SRPX2 SSTR5 ST6GALNAC5 STC1 STOX1 SUCNR1 SUSD4 SV2C SYT13 TAP1 TAS2R43 TC2N TESC THBS4 THY1 TIAM1 TIMD4 TK1 TKTL1 TLL2 TMC5 TMEM132B TMEM37 TMEM59L TMEM71 TMT1B TNC TNFRSF12A TNFRSF4 TNFSF14 TNNT1 TNXB TOP2A TPRG1 TPSAB1 TPX2 TRHDE TROAP TRPC4 TSPEAR TYMS UBE2C UCP1 USH1C VASH1 VASH2 VCAM1 VEGFC VIT VPS8 WDR17 WDR46 WFDC2 WIF1 WSCD2 XYLT1 ZNF367

Column: pone.0232719.s002.xlsx-D4-Unnamed_1
Caption: and 379 were down-regulated. A complete list of DEGs is provided in D1 in **S1 Dataset**  Excel file with S1–S6 Data.(XLSX)  Click here for additional data file
Genes (291): ABCD2 ABHD18 ABTB2 ABTB3 ACE2 ACVR1C ADAMTSL2 ADCYAP1R1 ADH1A ADH1B ADRA1A ADRA1B AFF2 ANGPT2 ANGPTL2 ANKRD23 ANKRD33B ANKRD63 ANXA8L1 APLN AQP4 ARHGAP11A ARHGEF4 ASB18 ASF1B ASIC4 ASPN ASTN2 ATP1B4 ATP8A2 ATP8B4 BANK1 BCHE BGN BMAL2 BMP5 BNC2 C1QTNF9 C1orf105 C7 CA14 CA3 CACNA1D CACNA2D2 CALB2 CAPN14 CAPN8 CCDC141 CD38 CD69 CDCA8 CDKL2 CDON CENPA CFC1 CHAD CHI3L2 CHRDL1 CHRNE CISH CKMT1A CLDN1 CLSPN CLSTN2 CNR1 CNTFR CNTN1 COL12A1 COLQ CPLX3 CRTAC1 CTNND2 CXCL8 CXCR6 DAB1 DDAH1 DEFB132 DGAT2 DGKI DMKN DNAJC5G DNER DPYSL4 DTL E2F1 E2F7 ELFN2 ENO2 EPGN EPHA6 EPHB2 ERC2 ESM1 ESRRB ETV4 ETV5 FAM180A FAM240A FGF18 FGF7 FGFR2 FLRT3 FOS FRRS1L GALNT5 GAP43 GHRH GIPC3 GLB1L2 GPC3 GPD1 GPR183 GPR3 GPR88 GRB7 GRIP2 GYG2 GZMK HAS1 HCAR2 HCN4 HCRTR1 HHIP HMCN2 HPCAL4 HPGD HS6ST2 HSPA2 IFITM10 IGFBP2 IGSF9 IL2RA ILDR2 INHBB IQGAP3 ITGA2B KCNB1 KCNJ5 KCNK5 KCNQ3 KCNQ4 KCNQ5 KCTD16 KDF1 KHDRBS2 KY LBH LGI3 LGR6 LIF LOXHD1 LRFN5 LRP1B LRRN3 LSAMP LTBP2 LYPD6 LYVE1 MAFK MCTP2 ME2 MEDAG MEI4 MGAT4C MKI67 MPP3 MRAP MRO MSTN MYBPC1 MYLK MYLK2 NAALAD2 NAV2 NES NETO1 NPPA NRG1 NRK NTM NUF2 NWD2 OTOGL P2RX1 PALM3 PAPLN PCP4L1 PDZK1 PEG10 PFKFB1 PHACTR1 PHLDA1 PIK3R6 PITPNM3 PKMYT1 PLAAT5 PLCB2 PLCE1 PLEKHA7 PNPLA3 PPL PPP1R1A PPP1R1B PRUNE2 PTGER3 PTPRF PTPRQ PTPRR PWWP3B PYGM RAB11FIP4 RAB39B RAP1GAP RASAL1 RASGEF1A RASL11B RCAN1 RELN RGS4 RGS6 RGS7BP RGS9 RHBDL3 RORB RPL3L RSPO1 RTL3 S100B SACK1B SBK1 SCARA5 SCN1A SCN2A SCN3A SCUBE3 SELENBP1 SERPINA5 SERPINE1 SERPINI2 SFRP4 SFRP5 SGPP2 SH3GL3 SLAMF6 SLC19A3 SLC26A7 SLC38A4 SLC6A6 SLC7A11 SMTNL2 SNX22 SORBS2 SORCS1 SOSTDC1 SPARC SPINK2 SPN ST6GALNAC5 STC1 STOX1 SUCNR1 SUSD4 SV2C SYT13 TC2N TESC THY1 TIAM1 TKTL1 TLL2 TMC5 TMEM132B TMEM37 TNC TNFRSF12A TNFSF14 TNNT1 TPRG1 TRHDE TROAP TRPC4 TSPEAR USH1C VASH1 VASH2 VIT WDR17 WFDC2 WSCD2 XYLT1 ZNF367

Column: pone.0232719.s002.xlsx-D4-Unnamed_3
Caption: and 379 were down-regulated. A complete list of DEGs is provided in D1 in **S1 Dataset**  Excel file with S1–S6 Data.(XLSX)  Click here for additional data file
Genes (293): ABCD2 ABHD18 ABTB2 ABTB3 ACE2 ACVR1C ADAMTSL2 ADCYAP1R1 ADH1A ADH1B ADRA1A ADRA1B AFF2 ANGPT2 ANGPTL2 ANKRD23 ANKRD33B ANKRD63 ANXA8L1 APLN AQP4 AQP7B ARHGAP11A ARHGEF4 ASB18 ASF1B ASIC4 ASPN ASTN2 ATP1B4 ATP8A2 ATP8B4 BANK1 BCHE BGN BMAL2 BMP5 BNC2 C1QTNF9 C1orf105 C7 CA14 CA3 CACNA1D CACNA2D2 CALB2 CAPN14 CAPN8 CCDC141 CD38 CD69 CDCA8 CDKL2 CDON CENPA CFC1 CHAD CHI3L2 CHRDL1 CHRNE CISH CKMT1A CLDN1 CLSPN CLSTN2 CNR1 CNTFR CNTN1 COL12A1 COLQ CPLX3 CRTAC1 CTNND2 CXCL8 CXCR6 DAB1 DDAH1 DEFB132 DGAT2 DGKI DMKN DNAJC5G DNER DPYSL4 DTL E2F1 E2F7 ELFN2 ENO2 EPGN EPHA6 EPHB2 ERC2 ESM1 ESRRB ETV4 ETV5 FAM180A FAM240A FGF18 FGF7 FGFR2 FLRT3 FOS FRRS1L GALNT5 GAP43 GHRH GIPC3 GLB1L2 GPC3 GPD1 GPR183 GPR3 GPR88 GRB7 GRIP2 GYG2 GZMK HAS1 HCAR2 HCN4 HCRTR1 HHIP HMCN2 HPCAL4 HPGD HS6ST2 HSPA2 IFITM10 IGFBP2 IGSF9 IL2RA ILDR2 INHBB IQGAP3 ITGA2B KCNB1 KCNJ5 KCNK5 KCNQ3 KCNQ4 KCNQ5 KCTD16 KDF1 KHDRBS2 KY LBH LGI3 LGR6 LIF LOXHD1 LRFN5 LRP1B LRRN3 LSAMP LTBP2 LYPD6 LYVE1 MAFK MARCHF3 MCTP2 ME2 MEDAG MEI4 MGAT4C MKI67 MPP3 MRAP MRO MSTN MYBPC1 MYLK MYLK2 NAALAD2 NAV2 NES NETO1 NPPA NRG1 NRK NTM NUF2 NWD2 OTOGL P2RX1 PALM3 PAPLN PCP4L1 PDZK1 PEG10 PFKFB1 PHACTR1 PHLDA1 PIK3R6 PITPNM3 PKMYT1 PLAAT5 PLCB2 PLCE1 PLEKHA7 PNPLA3 PPL PPP1R1A PPP1R1B PRUNE2 PTGER3 PTPRF PTPRQ PTPRR PWWP3B PYGM RAB11FIP4 RAB39B RAP1GAP RASAL1 RASGEF1A RASL11B RCAN1 RELN RGS4 RGS6 RGS7BP RGS9 RHBDL3 RORB RPL3L RSPO1 RTL3 S100B SACK1B SBK1 SCARA5 SCN1A SCN2A SCN3A SCUBE3 SELENBP1 SERPINA5 SERPINE1 SERPINI2 SFRP4 SFRP5 SGPP2 SH3GL3 SLAMF6 SLC19A3 SLC26A7 SLC38A4 SLC6A6 SLC7A11 SMTNL2 SNX22 SORBS2 SORCS1 SOSTDC1 SPARC SPINK2 SPN ST6GALNAC5 STC1 STOX1 SUCNR1 SUSD4 SV2C SYT13 TC2N TESC THY1 TIAM1 TKTL1 TLL2 TMC5 TMEM132B TMEM37 TNC TNFRSF12A TNFSF14 TNNT1 TPRG1 TRHDE TROAP TRPC4 TSPEAR USH1C VASH1 VASH2 VIT WDR17 WFDC2 WSCD2 XYLT1 ZNF367

Column: pone.0232719.s002.xlsx-D6-Unnamed_1
Caption: and 379 were down-regulated. A complete list of DEGs is provided in D1 in **S1 Dataset**  Excel file with S1–S6 Data.(XLSX)  Click here for additional data file
Genes (642): ABCD2 ABHD17C ABHD18 ABTB2 ABTB3 ACE2 ACVR1C ADAMTS18 ADAMTSL2 ADCYAP1R1 ADH1A ADH1B ADH1C ADRA1A ADRA1B AFF2 AGBL4 AKAP3 AKAP6 ALPK1 ANGPT2 ANGPTL2 ANKRD23 ANKRD33B ANKRD63 ANLN ANXA4 ANXA8 ANXA8L1 AOPEP APLN AQP4 ARHGAP10 ARHGAP11A ARHGAP26 ARHGEF4 ARMH3 ARNT2 ART5 ASAH1 ASB12 ASB18 ASF1B ASIC4 ASPM ASPN ASTN2 ATP1B4 ATP8A2 ATP8B4 ATXN1 AURKB BAG6 BANK1 BCAT1 BCHE BEST3 BGN BLM BMAL2 BMP2 BMP5 BNC2 BUB1 BUB1B C1QTNF9 C1QTNF9B C1orf105 C1orf185 C3 C7 CA14 CA3 CACNA1D CACNA1G CACNA2D2 CALB2 CAMK2D CAND2 CAPN14 CAPN8 CAPN9 CASQ2 CASZ1 CAV1 CCDC141 CCDC163 CCDC92 CCL3 CCL4 CCNB2 CD38 CD69 CDC20 CDC45 CDCA8 CDH10 CDK1 CDK6 CDKL2 CDKN1A CDON CDT1 CEL CELA3B CENPA CENPU CEP68 CEP85L CES1 CFAP61 CFC1 CFD CFL2 CGA CHAD CHADL CHI3L2 CHRDL1 CHRNA1 CHRNE CIDEA CISH CKMT1A CKS2 CLDN1 CLSPN CLSTN2 CNR1 CNTFR CNTN1 CNTN5 COG5 COL12A1 COL1A1 COL21A1 COL3A1 COLQ CPA3 CPLX3 CPXM1 CRAMP1 CREB5 CRK CRLF1 CRTAC1 CSNK2B CSRP3 CTNND2 CUL4A CUX2 CXCL8 CXCR6 CYP4B1 CYP4Z1 CYTH1 DAB1 DCBLD1 DDAH1 DEFB132 DGAT2 DGKB DGKI DHRS9 DIAPH3 DIPK1C DLGAP2 DLGAP5 DLL1 DMKN DNAAF3 DNAH10 DNAJA4 DNAJC5G DNER DPF3 DPYSL4 DTL E2F1 E2F7 EFNA5 ELAVL4 ELFN2 ENO2 EPGN EPHA3 EPHA6 EPHB2 ERBB4 ERC2 ESM1 ESR2 ESRRB ETNPPL ETV4 ETV5 EXO1 EXT1 EYA4 EZH2 FAF1 FAM180A FAM241A FAM9A FAP FBN2 FBRSL1 FBXO32 FGF10 FGF18 FGF5 FGF7 FGFBP2 FGFR2 FGFR4 FJX1 FLRT3 FOS FOXS1 FRMD4B FRRS1L FST FYB2 GALNT5 GAP43 GASK1A GATA4 GCHFR GCOM1 GHRH GIPC3 GJA1 GJA5 GJC1 GJD2 GLB1L2 GMCL1 GNB4 GOPC GORAB GOSR2 GPANK1 GPC3 GPC5 GPD1 GPR183 GPR3 GPR88 GRB14 GRB7 GRIP2 GRXCR2 GTF2I GYG2 GYPC GZMK H1-5 H2AC11 H2AC14 H2AC16 H2AC17 H2BC17 H2BC9 H3C14 H3C15 H3C2 H3C3 H3C7 H3C8 HAMP HAND2 HAS1 HBEGF HCAR2 HCN4 HCRTR1 HERC1 HGD HHIP HIP1R HLA-C HLA-DQA1 HLA-DQA2 HLA-DQB1 HLA-DRB3 HMCN2 HMMR HPCAL4 HPGD HS6ST2 HSD17B6 HSF2 HSPA2 HSPG2 IFITM10 IGF1R IGFBP2 IGSF10 IGSF9 IL2RA IL3RA IL6R ILDR2 INHA INHBB IQGAP3 IRF2BPL ITGA2B KCNA4 KCNB1 KCND3 KCNH2 KCNH7 KCNJ2 KCNJ5 KCNK17 KCNK5 KCNN2 KCNN3 KCNQ3 KCNQ4 KCNQ5 KCTD16 KDELR3 KDF1 KDM1B KDM3A KHDRBS2 KIF14 KIF20A KIF3C KIF4A KIFC1 KNL1 KRR1 KY LBH LCNL1 LDHC LGI3 LGR6 LHX3 LIF LMAN1L LOXHD1 LRFN5 LRIG1 LRMDA LRP1B LRRC63 LRRC74A LRRN3 LSAMP LTBP2 LY6G5B LYPD6 LYVE1 MAFK MAPT MBD5 MCCC2 MCTP2 ME2 MEDAG MEI4 MESP1 MEX3C MGAT4C MGST1 MICB MKI67 MLLT3 MPP3 MRAP MRO MSTN MT1X MTHFR MTSS1 MUSTN1 MXRA5 MYBPC1 MYBPHL MYH6 MYH7 MYLK MYLK2 MYO18B MYOCD MYZAP NAALAD2 NACA NAV2 NCAPG NCOR2 NEBL NEIL3 NES NETO1 NEURL1 NKAIN3 NKX2-5 NME5 NPPA NPPB NR3C1 NRG1 NRK NTM NTMT2 NTN3 NUCKS1 NUDT3 NUF2 NUP210L NUSAP1 NWD2 OPN1SW OTOGL P2RX1 PAK2 PALM3 PAPLN PBK PCK1 PCP4L1 PDZK1 PEG10 PEX26 PFKFB1 PHACTR1 PHLDA1 PHLDB2 PIK3R6 PITPNM3 PITX2 PKD2L2 PKMYT1 PKP2 PLAAT5 PLCB2 PLCE1 PLCXD2 PLEKHA7 PMVK PNPLA3 POLR2A PPFIA4 PPL PPP1R1A PPP1R1B PPP2R3A PPP4R4 PRDM8 PRRC2A PRRX1 PRUNE2 PSMB7 PTGER2 PTGER3 PTGES3L-AARSD1 PTK2 PTPRF PTPRQ PTPRR PTTG1 PWWP3B PYCR1 PYGM QPCT RAB11FIP4 RAB39B RAD54B RAP1GAP RARRES1 RARRES2 RASAL1 RASGEF1A RASL11B RBM20 RCAN1 REC114 REEP1 REEP3 RELN RGS4 RGS6 RGS7BP RGS9 RGS9BP RHBDL3 ROPN1 RORB RPL3L RPS2 RRM2 RSPO1 RTL3 RYR3 S100B SACK1B SBK1 SCARA5 SCMH1 SCN10A SCN1A SCN2A SCN3A SCN5A SCUBE3 SELENBP1 SERPINA5 SERPINE1 SERPINI2 SFRP4 SFRP5 SGK2 SGPP2 SH3GL3 SH3PXD2A SIRT1 SLAMF6 SLC19A3 SLC22A3 SLC24A2 SLC25A26 SLC26A7 SLC27A6 SLC29A4 SLC35F1 SLC38A4 SLC6A6 SLC7A11 SLC7A4 SLC9B1 SLIT3 SLITRK3 SMAD7 SMIM1 SMIM29 SMTNL2 SNRNP27 SNX22 SNX6 SORBS2 SORCS1 SORCS3 SORL1 SOSTDC1 SOX5 SPARC SPATS2L SPINK2 SPN SPTA1 SRPX2 SSPN SSTR5 ST6GALNAC5 STC1 STOX1 SUCNR1 SUN1 SUSD4 SV2C SYK SYNE2 SYNPO2L SYT13 TAP1 TAS2R43 TBX3 TBX5 TC2N TESC THBS4 THRB THY1 TIAM1 TIMD4 TK1 TKTL1 TLE3 TLL2 TMC5 TMEM132B TMEM37 TMEM59L TMEM71 TMT1B TNC TNFRSF12A TNFRSF4 TNFSF12 TNFSF12-TNFSF13 TNFSF14 TNNT1 TNXB TOP2A TPRG1 TPSAB1 TPX2 TRHDE TROAP TRPC4 TSPEAR TTN TUBA8 TYMS UACA UBE2C UBE4B UCP1 USH1C USP3 USP34 UST VASH1 VASH2 VCAM1 VEGFC VIT VPS8 WDR1 WDR17 WDR46 WFDC2 WIF1 WIPF1 WNT3 WNT8A WSCD2 XPO1 XPO7 XXYLT1 XYLT1 YWHAE ZFHX3 ZNF292 ZNF367 ZNF462 ZPBP2
